Paper: PMC13270133
Source: Rummagene, which extracts columns of genes from supplementary tables. Genes are given as human symbols even where the study used another organism, and not in the table's order.

Column: 44321_2026_419_MOESM6_ESM.xlsx-Sheet1-Unnamed_4
Genes (2108): SACK1B, ANKH, EMP3, PAG1, RB1CC1, SLC9A9, TTC19, BORCS5, AAK1, EIF4B, PDK3, DERL3, ANKRD28, RELB, PALLD, MYL12A, LSM3, USP34, S100A10, BAX, HCLS1, TRAF3, MIMS2, RASGEF1B, SCIMP, COX6B1, HSPA9, CDHR3, FBXO32, AREG, COX7A2, RFX2, SMAD2, SNRPG, PLS3, CORO1A, NEBL, ITGA8, CAB39, BMPR2, GSPT1, CD37, SPTAN1, CFL1, TASOR2, COBLL1, FAM107B, RAB31, TBC1D8, FXYD5, MS4A1, NLGN4Y, TP53INP1, TMEM123, FCER1G, LAMP2, ABCB4, UPK1B, NPTN, CITED2, AFDN, FCRL1, NFKBID, ATP6V0D1, TCL1A, BMPR1B, PRKAR2B, PCBP3, H1-3, EPB41L2, NDUFB2, SUCLG2, CD52, HOMER1, TLN1, CAPG, B2M, TOMM6, ITM2C, EEIG1, SLC49A4, LRGUK, LMNTD1, IRAG2, CPVL, NPIPB4, KATNIP, PFDN5, DNAH5, N4BP2L1, GRSF1, BAG3, TMBIM4, SPATA17, SIPA1L3, CSNK1A1, SEC61B, NCOA4, TTC39B, CASP4, PDGFRA, FBN1, DCXR, CBLB, FPR3, FBXO11, NCKAP1, SMS, ITGB2, TLR10, STMN1, FCRL2, KAZN, C1GALT1, CTBS, NAAA, DZIP3, RORA, SOD1, LDLRAD4, PID1, ANKUB1, BRD7, LRP1, IRF7, SIK3, CCNI, PRRC2C, GLCCI1, GNG5, CUTA, TACC2, JAM2, NR4A2, CXCR5, DNASE1L3, INPP4B, ATP5MG, CATSPERB, AGO3, DAZAP2, PLEKHA1, ATP6V0C, TOP2B, PLD4, SRGAP3, DMXL2, RERG, SERBP1, ITGA2, NR4A3, TENT4A, RBM8A, PLBD1, ABLIM1, NDUFAB1, CLU, ATP2A2, AKAP6, IL1B, SUB1, DSP, CFP, ITCH, TRAM1, CDC42BPA, ARF1, RNASET2, RNASEK, LSM7, LRRC26, PRKAR1A, MAP4K5, NACA, STK33, VAMP8, COPE, CTNNB1, LAMA2, CCL4L2, STAT3, LDLR, RAC2, CBX3, PELI1, DNAI4, CCDC146, MEIS2, BIK, RGS2, CCSER1, UGGT2, ATOX1, THADA, MAML2, WDR70, FAM13A, IGFLR1, ARHGAP32, AUP1, JCHAIN, GCSAM, WEE1, DNAJA1, RSPH1, RHOH, UBR4, PBX4, CAMK4, HYDIN, MYO1D, NFE2L2, PTP4A3, FLT1, RUBCNL, ARL4C, TBX15, NDUFA2, GPX4, CRIM1, SF3B4, VPS28, STXBP2, GABARAP, HMGA1, TIMP1, GLIS3, AHCYL2, CHL1, ENTPD1, KDM6A, ATP5MC1, H1-5, MICAL3, LAYN, PDZD8, RAD51B, TMTC3, PLEKHG1, FGD6, TMA7, UHMK1, DMKN, UCP2, CD7, CCDC117, HSPA4, PTPRK, ATP6AP2, MGAT5, IQCK, TOX, COMMD6, EREG, CCDC47, BAIAP2, BLNK, NRG1, SEM1, ATP5F1D, SEMA4D, CSNK1G1, MYBL2, ABHD2, PSMB9, KITLG, DTHD1, IGSF6, PDXDC1, SNRPD2, CIMAP3, CCDC80, ATP5IF1, RNASE6, HAX1, CFL2, GYPC, SPINT2, IMMP2L, COL5A2, ADGRF1, EFHC1, IFITM3, PIK3R5, THBS1, MAP4K3, AMBRA1, TBC1D1, MPG, WASL, SHTN1, ANKRD12, PGLS, ITM2B, CDK2AP2, MYL6, NPHP1, SAXO2, IQGAP1, KIAA0232, PSMD8, LIMK2, LITAF, DST, XYLT1, NDFIP2, IER2, PLCB1, XRN1, SPI1, LY75, KIAA1217, ZNFX1, CACHD1, CALM2, NUMB, NAP1L4, DNAH11, TIFA, LAMC1, NDUFAF3, NEDD4L, SERPINE2, TALDO1, PER3, GOLM2, CFAP157, CALML4, SUGT1, EID1, ATXN1, ROMO1, RABAC1, PLEKHF2, CD24, KIAA0825, ANGPT2, CLIC6, URI1, GHITM, YWHAB, C3orf52, CXCL2, CCN2, RGS1, UQCRH, SH3BGRL, DGKD, WWTR1, FCGRT, ELK4, ELL2, MOB1B, KRT19, EDF1, SET, ERICH3, AZIN1, RAB5A, LOC102723407, MEF2A, SLC37A1, TAX1BP1, CEP83, DOCK8, AKAP13, LIME1, EIF4G2, PLEKHO1, SPAG1, ADD1, ARHGAP29, CHST11, TNFRSF9, FGFR1, RNH1, UXS1, NRCAM, VAV3, NFIA, SRRM2, CPD, RALGAPA1, ARL15, WDR83OS, PARP14, ACP1, IGFBP5, DHRS9, PIBF1, ANXA1, EPC2, DYNC1LI1, KAT2B, IRF4, HIPK1, ZNF217, SUN1, FAM117B, BBOF1, HLA-A, CFH, CP, TTN, FCGR2A, RASSF9, ITGA6, HLA-B, PIK3R1, ASAP1, NAA50, RFTN1, RUNX1, PARP4, CFAP46, ANKRD36C, TPSAB1, AGO2, KLF12, RILPL2, CAPZB, COL19A1, HACD2, DDX3Y, SLK, CTSC, ST6GAL1, WTAP, KIF9, INPP4A, ZNF318, JUN, NSUN7, TBC1D5, BCL11A, DGKH, CALHM6, PNPLA2, EIF4H, MYO5B, GIMAP7, CHSY1, AEBP1, MKLN1, LRRC23, IFT74, CASD1, LMO7, KMT5B, LILRA4, ZNF106, MYO10, PIK3R3, ARHGDIB, MYLK, IK, SLC39A6, MRPL1, DNAJA2, KLF2, LGALS2, UQCR11, TNRC6B, EYA1, RIN3, CCDC6, CD3D, SPAG17, DDIT4, NXT1, ALKBH7, PSMD9, MSH3, LARP4B, RET, CAMK1D, HSPD1, CLSTN1, TUSC3, UBC, CMSS1, EYA4, RASSF4, MT1E, CD302, ST8SIA4, TNFRSF10D, BAZ1A, RABGAP1L, TXNRD1, IGF2BP2, NNMT, TJP1, APLP2, UBE2D1, SPRED1, COBL, ASPH, FBXL17, CNN2, OXR1, AK7, ATP6V1G1, WWC1, CDK13, MYL12B, SERPINB3, IFI16, SMAD4, STK38, ITPR1, CD2AP, SUSD6, PPP4R3B, PLSCR4, FOXN2, AHI1, STRBP, ATP6V0B, FGL2, MZB1, STXBP5, CSTA, RCAN3, BACH2, EXPH5, LY86, CLIC1, EMB, METTL15, RASSF3, CD79A, SNTN, LCORL, MACF1, ADAM9, ZMYND11, AFF1, STAG2, NDUFB4, SGK1, MIPEP, MPP7, PPA1, MAP3K5, BANK1, SMURF1, CKLF, EPS8, SERPINB1, TNFSF13B, FAS, AOAH, PDLIM4, TPR, UBR1, PRKX, NUDT1, ARHGAP42, AQP3, DCAF6, NBR1, FTL, PFKFB3, STX11, TMEM190, TCEA1, VPS13C, CD68, ZFY, PRKCE, GOLGA4, TANK, BLOC1S1, CANX, ATF3, SFMBT2, VIM, CFAP53, PACS1, CCDC60, RHPN2, SEPTIN1, LRP11, DOCK4, UBE3C, FAM3C, ADH7, SERPINA1, CLEC2B, DENND4A, SULF2, EIF3K, HLA-DPA1, LIFR, HSPA8, DNAJA4, HLA-DMA, ARPC5, SETD2, CPE, H3-3A, RCOR1, JOSD1, FBXW7, SRSF2, ICE1, GREM1, PRPSAP2, BRI3, ERGIC3, SHLD2, CNTLN, RELT, ANAPC11, MARCKSL1, PTPRG, CSNK2B, NDUFB11, BOD1L1, HLA-DRB5, CDC42SE1, MYADM, H1-2, CCNL1, FAU, RAB5C, TPT1, RNF213, TMEM156, TMEM219, TMEM163, SAMSN1, SMAP2, MLF2, NUCB2, TRAF4, YBX3, ANK2, CEP128, LYN, KHDRBS3, RHBDD2, SLC38A1, APBB1IP, CERS6, MYCBP2, ROBO1, LRRC1, PFDN2, SPARC, PLSCR1, PTPN13, SKP1, DHX40, NFKBIA, HBEGF, ELL3, ATP1B3, TAGLN2, NFAT5, UBASH3B, SP110, UNC5C, WLS, SPAG16, PSMB4, TGFB1, APRT, FAAH2, IQGAP2, PRSS22, GUK1, F2R, PTPN3, NAV2, TMEM150C, HLA-DMB, SLIT2, AASS, NAMPT, FUBP3, ERH, LAMA3, ARHGEF7, HMGB1, FGFR2, WASHC4, NPIPB5, TNPO1, ZBTB10, RAN, C12orf42, PIK3CG, NDUFS3, YWHAE, MTUS1, KHDRBS2, WNK1, CSK, CFAP91, SOS1, PRDX6, PDE4D, SMARCA2, ZFP36L2, H2AZ1, MALT1, MX2, PRUNE2, HNRNPH1, CTNNA1, HLA-DPB1, STEAP1B, PIP4K2A, CETN2, NICOL1, PCLO, FER, NAA35, SELL, SUMO3, HNRNPM, OTUD4, ASCC3, ITM2A, COMT, SPAG9, PELI2, BACC1, PTMS, BGN, BBLN, TM9SF3, GSTP1, XRCC5, POLR1F, GALNT18, PRKD3, NPPC, TMTC2, CXCL13, MCTP2, TES, LRRK1, OLFML3, TGIF1, ANKRD44, PTPRA, ANKRD36B, ADGB, HERC4, STOM, IFT38, CRYBG1, MIER1, MECOM, TMF1, BTBD9, XPO1, KDSR, RAB8A, JUND, CTSH, HLA-DQB1, KIF21A, YWHAH, GSTK1, PTGDR, RLIM, FHIP1A, GNA15, DNAAF11, CTSL, CFAP251, RHOG, SLCO3A1, ACSL1, ALCAM, MED13L, POLR2E, IL6ST, CNTNAP3B, PYCARD, UBE2A, MCTP1, G0S2, COX6C, MID1, NEO1, STK3, CNPY3, ATP5MC3, PDS5B, TP53BP2, ADAMDEC1, SETX, CADM1, BAZ2B, TIGIT, GRINA, CSTB, IGF1R, PTK2B, FANK1, GRN, CD79B, LUZP1, P2RY8, ERP29, ROCK1, TPI1, CFLAR, PTPRC, SLC20A2, NEK7, ATP1A1, MAP7, ABCA13, PCSK5, ADGRE5, GLUL, TYROBP, CHCHD10, CTSZ, POLB, EEF1A1, KLF4, NWD1, SORL1, ALPK2, NCALD, PPDPF, DYNLL1, WDFY1, SPATS2L, USP9Y, COX8A, VWA3B, FTH1, ARID1B, SVIL, TUBGCP2, DDT, PRKCA, ARID5B, CDK19, TMEM131L, CDV3, L3MBTL4, PTCRA, HSPA1A, PRDX5, MGAT1, PEBP1, CTNNAL1, PCM1, ABI2, SOCS1, MS4A6A, ELF1, CCDC88A, KLHL6, PLCH1, TCF7L2, APOE, HSPB1, QKI, FNDC3B, SELENOH, PKM, TNFRSF13C, DYNLT1, OSMR, FDCSP, SEC14L1, ZCCHC7, TBC1D9, IKZF3, TRAPPC5, KRT86, ZNF267, PCNX2, PTN, NRDC, H1-4, VPS13D, SMYD3, HLA-DQA1, IRF8, SPARCL1, NPC2, JADE3, TTC6, KLRB1, MAP3K1, PCF11, C1orf115, DHFR, YWHAZ, PARD3, C5AR1, IL32, PLP2, SCFD2, PMAIP1, PECAM1, TPSB2, XCL1, PGM2L1, BCL6, ACTB, NIN, FSTL1, FOXP2, HLA-DRB1, KDELR1, BCAS2, ICE2, SAV1, PLAUR, CFAP221, DNAI1, PPIB, RND3, RERE, ARFGAP3, DYRK1A, PARM1, ZNF804A, IFT88, CAMSAP2, CLEC4A, DUSP2, ADGRL4, RNF11, BIRC3, RICTOR, SFMBT1, ZNF331, TXN, VASP, TSPO, CREM, CASP1, PSCA, RESF1, VWA3A, CLIC4, CDS1, PTPRE, ZHX2, MEF2C, NUFIP2, KHDRBS1, CCS, GLRX, CCT8, SLC35E1, CHCHD2, SYNGR2, MAP1LC3B, PHB2, NUCLEOLIN, TAOK1, HNRNPK, RIC1, SUMO2, PRDM2, SEC61G, PRDX3, MFSD1, COXFA4, KCNT2, EIF4A1, JPT1, CD69, BZW2, TRAF5, ANKHD1, NDUFA3, IL3RA, PTPRM, MSN, ODF2L, IFT80, ACSL3, USP25, HVCN1, KDM3A, FCHSD2, SESTD1, MRPL54, IFI30, TUBB, TNFAIP2, BST2, TBC1D22A, S100A4, TMEM106B, REST, LCP2, CFAP263, RUBCN, TFPI, KIF13B, NEK1, CYBA, GTF2F2, NEK11, DNAJB6, MRPL52, SCAND1, CRACD, PHIP, IKZF2, FILIP1, ERN1, OGA, KRT7, CPLANE1, MRPS31, POF1B, LTF, SSR4, COX7C, SASH1, AKAP9, PSMB10, FARS2, NDUFS7, LRIG3, AFF2, FZD6, RB1, ZNF385D, AK9, WAC, TTC13, ARRDC3, PHLDA1, PARD3B, HDAC9, SBDS, DNAH9, SNX9, MYO5A, GK, CAST, TYMP, HCST, ATP6V1F, PTPN22, FMNL2, NAB1, YAP1, PPFIBP1, AP2S1, CCDC186, MACROH2A1, TTC29, A2M, ULK4, MLLT3, ARIH1, DNAH12, SAA2, CTSS, BRK1, LAMTOR1, HSP90AA1, AIF1, REV1, SERTAD1, FAT1, PSME1, ZNF652, ITPRID2, RASGRP1, TRIP11, SERPINF1, WIPF1, SYNCRIP, STAG1, OOEP, AGBL4, PTK2, DOCK10, CREG1, KAT6A, NME2, APBB2, SAT1, PRRC2B, BCL2, COX4I1, EBF1, ZFP36, PCNX1, FAM177A1, GPRIN3, PTPRZ1, BCL7A, PLEKHA5, ARL5B, RBX1, DSG2, CDR2, UBXN1, DNAJC8, TNFAIP3, CNN3, EIF1B, EFR3A, ARMC3, PDE4B, S100A9, TPST1, ARHGAP18, SANBR, OST4, SLC4A7, ARMC9, DYNC2I1, SLC38A2, PEAK1, CELF2, EXT1, FKBP1A, APPL2, RAP1GDS1, RP1, BTG1, CD14, ANK3, NEK10, DBI, WAS, ATP5PB, CCND3, EZR, ALOX5AP, LAPTM5, ARHGEF38, DOP1A, TUBA1C, ATP5PO, UBE2B, PPP3CB, THRB, ATP5F1E, RCSD1, UBE2J1, GALNT3, TRAPPC1, ESYT2, PPP6R2, TMIGD2, ZNRF2, CD99, CDH1, RBM47, CIAO2A, MYRIP, APP, TTC21B, CXCL16, CLNS1A, NDUFV2, PBX3, SH3D19, DENND2B, SMDT1, SAMHD1, PSAP, MDH1, LRRC49, ABCA5, PHF3, ARPC1B, ANTXR1, ITGA1, CFAP54, CIAO2B, CEP350, AEBP2, DICER1, PLIN2, CFAP47, MT2A, SYAP1, VPS29, TTC3, MIF, CLIP1, CDK14, ANKRD36, SDHD, TMEM35B, DIAPH2, PRKCB, GNAI1, DHRS3, XBP1, PPIL6, SCAMP2, NDUFA13, CAMSAP1, ITPR2, IFT54, ATP5F1A, VPREB3, COL4A5, STAT4, CXCL8, SEMA4A, AGPAT5, KIF2A, PRKG1, PABPC4, TNS3, TMBIM6, PPP1R12A, PPP4C, GFRA1, ITPKB, TRIM44, ATM, ECPAS, CPNE8, FBXL2, INPP5D, PTMA, H2AC20, DRC8, PSMB1, SKIL, ARHGAP24, MAT2A, NSF, NFIB, LIMCH1, ECH1, CCNY, LYZ, SPART, SYNE2, ARCN1, TRIP12, CCN1, KPNA4, ELMO1, ZMYM2, EGR1, BCAS1, TSC22D1, VEZF1, POLD4, CFAP44, CEP290, PHLPP1, HGSNAT, KRT13, PLCB4, ARID4B, ATRX, NDUFA6, CUL3, ATP5MC2, PCOLCE, PLEKHM1, ATP5F1B, MNDA, VPS13B, LCOR, DYNC2H1, BPTF, SSR2, PCBP2, SIRAL2, TTBK2, IL1R1, BTG2, ATRAID, TOMM7, NRIP1, GADD45B, ARLN, COL12A1, PSMB3, ERCC6L2, CFAP43, PROM1, EIF5A, COL1A2, ENPP2, CD74, PSME4, CR2, LDHA, RRBP1, RGS10, ST14, PER1, CLEC7A, KCNQ5, PLAAT4, DDOST, MAPK10, IFT81, LRRC8B, OAZ1, ZBBX, SLC27A6, NBPF14, NLRP3, TACC1, RRAS2, AKR1A1, PITPNB, MYO1E, FBXL7, NDUFA7, EIF4G3, MACC1, CCDC170, LCA5, NDUFA12, UACA, ETV6, PPP1R15A, DSTN, PDS5A, ZEB1, HSP90AB1, PHACTR2, APOO, TSPYL2, UBL5, FAR1, ERRFI1, HECTD1, LPXN, SAP18, GINM1, DRC1, CSPP1, CDKN1A, PNPLA8, CYTIP, ARHGAP5, PKP4, MCU, ST8SIA1, DCDC1, TSPAN3, DNAH10, MYO1B, AKT3, MYOF, EEF1G, NHSL1, TEX9, ANKRD11, CARD16, KIF13A, JUNB, TMSB10, ST13, CFAP299, CCDC50, PPP4R3A, KTN1, LRRC8D, RELL1, LCN2, ERBIN, SF3B5, ADD3, DNAJC5, SESN1, SPATA6, RNF144B, HSPE1, RASA1, SFN, TFG, KIDINS220, ATP6V0E1, NTN4, HELZ, CXCR4, ENKUR, SIGLEC10, ELAPOR1, AHR, TOM1, MYH11, SP100, COX6A1, ANKRD17, AP2B1, CHST9, FAM241A, PIGR, PARD6B, SENP6, LSP1, CEMIP2, BRAF, MSI2, CYTH1, SSBP2, DIPK2A, FADS2, PPP2CB, B3GNT5, AGR3, OSTF1, SH3BGRL3, JPT2, BBS9, TRIM37, MACROD2, DPP7, COL1A1, RSRP1, TEAD1, SNRPC, MUC4, PREX2, DAD1, C1R, SLMAP, MS4A4A, MUC16, NKTR, IRAK2, PLK2, FYN, LRCH3, PER2, RBPMS, NAA15, STAT1, ALDH3A2, SPIB, EIF2AK4, RNF125, ATP6V1D, WDR1, TOMM20, GSN, UBE2L6, SYTL3, NCOA7, GCLM, TIPARP, UBE2E2, COL18A1, TTLL5, PSMA7, SREBF2, ENAH, GLIPR2, CD3E, JAM3, JAZF1, NOP10, KPNA3, RIPK1, COX5B, CTSD, NCOA6, TET2, PARP8, STK39, KMO, CXCL12, NAGK, ARMC2, UGDH, GDI2, HSPA5, SLC7A2, REL, POLR2L, CRISPLD2, MAP4K4, UTRN, NOP53, TMED2, SCT, SFPQ, TRPM7, KIF27, PKP2, BCL2A1, SLC25A5, LUM, IL33, ELOB, SMCO4, ICAM1, CERKL, NRXN1, STK24, PPP1R10, PATJ, PRKCH, CTLA4, STIM2, MTPN, IDH2, CYBB, FUT8, COX7B, FAM111B, S100A1, CLEC2D, ORC3, MATN2, AKR1C1, PDE7A, HDGFL3, USP12, RHOA, CPNE3, LST1, UBE2K, PRSS12, ARHGEF12, NINJ1, ZFP36L1, LBR, NUPR1, FHL2, MAPK8, ODAD2, CIRBP, RGS9, KLF10, TSC22D3, CR1, C9orf72, RUFY3, GFPT1, ARL6IP5, HIVEP2, MAP3K8, MLF1, HEXB, SELENOP, NSUN2, CHIC2, BCAS3, UBB, LAMTOR4, NRP1, RGS13, ATP5ME, LEKR1, SNRNP25, PPP1CA, IGFBP4, MUC1, MIS18BP1, RIF1, CCDC190, TIMP2, LRPPRC, ADAM19, SELENOK, CNOT6L, NEDD9, ARL13B, ETS2, LY6E, INTS6, FAAP20, MYO6, KMT2C, PLS1, TPD52, GNA14, KYNU, RNF5, ZEB2, BCL2L11, MBNL2, SETBP1, MAP3K19, ATP5MJ, SPTBN1, SLC31A2, MAP4, LAMC2, LPP, CST3, PSMB6, IL7R, ATXN2, RAB21, ATXN7, CD96, TUBA1A, PSME2, BRD9, ARPC3, FOXO3, CCSER2, PARVA, AFF3, AUTS2, CCPG1, ZC3H7A, ITK, PDGFD, NEIL1, ARHGAP15, COTL1, PRDM1, ACTG1, PTPRJ, BLTP3B, KLF6, JARID2, MCL1, DEGS1, BTF3, HNRNPU, HLA-E, AHNAK, BLTP1, PRXL2C, HES4, ATP9A, ARB2A, USP53, TNFSF11, ABI1, RAPGEF5, IRF1, MAP1LC3A, NPHS1, MAN1A2, DOCK2, ARHGEF28, PSD3, ARL6IP1, HPCAL1, NAPA, CACYBP, SLAMF8, HIVEP1, SH3RF1, SESN3, TANC2, DPYD, NME4, H2AC14, AP1B1, IL4I1, RGS5, RBBP6, FCRL5, VAMP2, EPAS1, MFAP4, ETS1, ALMS1, MAN2A1, GMFG, WFDC2, RALGPS2, HMGN3, NFKB1, GTF3A, PDE3B, HLA-DRA, DARS1, ZBTB20, HSPH1, RAPGEF2, SPEF2, BCAP31, CAMK2D, BID, CACNA2D1, LIMA1, IFT57, SLC35F1, NUP98, LSM5, NEDD8, HIPK3, ACAP2, GFOD1, STRN, TMSB4X, SELENOW, ALDH3A1, HINT1, LRRFIP1, TCF4, H4C3, FKBP5, CAPRIN1, TMEM176A, GLS, S100A11, MYH10, TGFBR1, MGP, RASAL2, TENT5A, MDN1, LAMTOR2, DNAJB14, EEF2K, MBP, PARK7, TMEM258, GNA13, TSHZ2, CLIC3, FRMD4B, UBR3, LZTFL1, TUBA1B, PDE5A, GAPDH, NFE2L3, DNAAF1, FBXL13, LILRB4, LMTK2, OSBPL8, HMGN1, SNRPF, MAGI1, RAPGEF6, MAF, PLEKHA7, FRK, HLA-F, COXFA4L3, RNF19A, FOXN3, TRAF1, PACRG, KANSL1L, CPT1A, PLXDC2, PPP2R5C, IL2RG, SEC11C, TAGAP, GAB2, PCBP1, ASH1L, NBEA, CCL20, DNAH3, ZDHHC14, SOD2, TOX2, DHX9, WDR36, DNAJC3, EIF1AY, SIPA1L1, PIM3, UXT, USP24, FPR1, CCL2, ATP2B1, CLASP1, FCAMR, LYPD2, APEX1, DDX5, REV3L, PITPNC1, TNFSF9, MAGI3, GPHN, PLAC8, POMP, LGALS9, ARAP2, MRTFB, SRGAP1, CLASP2, COL14A1, FOSB, BMAL2, PHACTR1, CACNA1C, ZNF440, NR3C1, DNAJB1, CEBPD, HNRNPA0, LGALS3, SSH2, PAK1, KLF5, CDC14A, CALD1, EIF2AK3, CRIP1, RAPH1, BMP2K, TMC5, CEBPB, RACK1, PAX5, NDUFA11, TRMT112, SPCS1, SLC25A6, NDUFB8, SPCS2, ANKRD13A, GCLC, GOLGB1, HIPK2, HPGD, ATP5PF, CORO1C, NR4A1, IFITM2, SLFN5, EPHX2, COMMD10, CD53, HCK, KCTD12, CD19, SYNE1, HLA-DQA2, LDHB, CD82, SAA1, IGFBP3, SKAP2, LGMN, SPATA13, KIAA2012, FOS, UTY, GADD45A, SEL1L3, CC2D2A, ANKRD13C, NDUFS8, RASA2, PLCG2, ZNF831, DNAI7, SMCHD1, TMEM50A, R3HDM2, PRSS23, TNC, PSENEN, PTEN, TKT, TMEM131, IGF2R, CHORDC1, HS3ST1, ARHGAP21, TMEM176B, PRCP, HMCES, NCOA1, PAWR, COX5A, PPIA, PLCL2, BCL2L13, EEF1B2, GMDS, GCC2, H3-3B, VAPA, DLC1, WDPCP, FILIP1L, SEC63, ABTB2, CASK, GPR183, VPS37B, GPR65, SMPD3, FAM53B, TC2N, NDUFB10, PABPC1, ZSWIM6, LAMA4, PCGF5, SIK2, RNASEH2C, HIF1A, ELK3, CDC14B, DIO2, IKZF1, UBL3, DRD4, WDR49, PRELID1, FRMD6, USP6NL, DUSP1, EIF1, DNAH6, ADK, FRYL, ZYX, S100A6, UGCG, CCDC85B, RAB11FIP1, LAT, ANO2, UBR5, OPTN, MAPK1, DNAH7, CFAP70, IGFBP7, DCN, PDLIM5, CD83, DRAP1, CD109, KDM2A, DDX39B, SERP1, GRK3, CD28, TLE4, PRR13, COPS9, NR2F2, NDUFA1, MET, RAB22A, AP1S2, ARF5, SYNM, ZFAT, SPATA18, ISG20, UST, LCP1, CYLD, UBA52, BAIAP2L1, PGCKA1, CYCS, ARPC5L, ABTB3, LGALS1, SGMS2, RDX, PCDH7, KRTCAP2, ROCK2, ALOX15, CIITA, INSIG1, CXADR, BATF, DDX3X, SIRT1, TNFRSF13B, CMPK1, MAN1A1, IL10RA, SHROOM3, MBNL1, CORO1B, FNBP1, CCP110, XCL2, HERPUD1, MRPL57, EHF, PLEK, EPSTI1, JMY, COL26A1, NPEPPS, DIP2B, GPR132, SRP14, ARHGAP26, UQCR10, RASA3, FOSL2, EIF3A, ALDH2, CFAP210, GNG12, PGAP1, UQCRQ, LRRIQ1, VSIR, RALGAPA2, GNAQ, NTM, RFX3, SNX3, RETREG1, CEP126, HMGB2, DOCK1, PAFAH1B2, CMIP, SRGN, PSMB8, MAP2K4, NIPBL, ARHGEF6, ENO1, CCDC30, FHAD1, CHD9, C19orf53, CFAP69, ITGAV, COL3A1, CXCR3, MARK1, UBTF, ANXA2, ALG13, PRRG4, KCNE1, ADAMTS17, CD44, BDP1, CYRIB, TUFM, JAML, KLHL24, GZMB, NDUFC2, ZFAND5, TXNIP, GALC, GNB2, ARL5A, GPSM3, RAB4B, COL6A3, XPR1, CFAP298, ITGB8, RBFOX2, SEMA3C, SLC41A2, CAVIN1, TOP1, ODC1, TNIK, CIB1, LTB, MAST4, NR2F1, ARPC2, SNED1, DNMBP, MMP2, EEF1D, TRIM2, SAMD4A, TMEM232, IPO11, MS4A8, OXNAD1, NOTCH2, BCL11B, TOMM22, ARHGDIA, DIP2A, IPCEF1, SERF2, MX1, PDLIM3, NFKBIZ, PLEKHH2, CRACDL, RAMP1, CNR2, RIPOR2, RAC1, CAND1, INO80, PFN1, NELL1

Column: 44321_2026_419_MOESM12_ESM.xlsx-Sheet1-Dataset_EV7_Differentially_expressed_genes_of_T_cell_subsets_in_different_groups
Genes (1740): AGFG1, ESYT2, LCLAT1, HUWE1, IFITM3, CMTM8, HLA-A, RPS21, NDUFA7, ATP5MC2, MAPK8, YWHAE, SEC61B, UTY, SNX13, PRORP, MYO5A, SLC35F1, SMAD2, SMC5, SF3A1, FNBP1, SYNE2, RPS5, RPL24, PHF21A, CD52, PDE7B, TMEM245, CLASP1, DDX6, GALNT1, TOP1, SIRPG, WDR83OS, NSF, TMA7, FBXO11, BTF3, MSL2, ABI1, IKZF3, NDUFA3, RPSA, RPS28, MCL1, MAP3K5, UQCRQ, CTBS, CRTAM, MGAT5, GCC2, RNF181, CBFB, KLRC4, LNPEP, CARNMT1, AREG, NCOA3, APBA2, CARD11, HSP90AA1, MRPL1, EIF4G3, EXT1, PSMB3, IARS2, LSP1, USP15, INSIG1, TSC22D3, KRAS, SLC16A7, FMN1, PPP4R3A, SEPTIN6, MAP3K8, ISCA1, SERP1, WNK1, AP2B1, SCAPER, PLEKHA2, PFDN5, TNRC6C, OTUD4, GAPDH, PTPRM, CITED2, HSPB1, ATF3, BTG1, GNB1, DR1, CDK6, PNN, SF3B5, DBI, MICU2, FCHSD2, TASOR, DYNLL1, EMP3, ELL2, UBE2D2, RPL3, G3BP2, TOX2, NDUFC1, IFRD1, NAP1L1, USP16, RFTN1, DYRK1A, HIVEP2, N4BP2, TUBA1B, SLFN5, TBCB, RPS16, PSME4, DNAJB14, TNPO1, FAAH2, DDX27, AHSA1, MDFIC, EEF2, MLLT3, RPS4Y1, BAZ1A, BLOC1S1, SYNCRIP, TRAPPC8, BCAS3, MAT2A, SYTL2, NDUFC2, DICER1, H1-4, CDC37L1, FKBP4, RPL37A, CCNY, SERINC1, SMIM26, SLAMF7, ITK, TAF3, RPL4, STIP1, SSBP2, PPP2R2A, CD4, C9orf72, PHF20, PPP1R10, PHIP, ZMYND11, VAMP8, RPL7A, SIPA1L1, KLHL2, ETF1, COX7B, TENT2, SCFD2, CCL4L2, PHF12, CCT2, YWHAB, ELK4, GLS, RIPOR2, CREM, TAGAP, PSPC1, FYN, TUT7, ANKRD36B, TVP23C, GMFG, PPIB, POLR2J3, HMGB2, RPL10A, SRSF3, NDUFS5, PGM2L1, WDR1, GRAMD1B, RAD51B, TRERF1, IL32, ITM2B, ARF5, ETS1, TXK, PGAM1, CORO1B, PIK3IP1, ZNF331, UBAP2, NR4A2, MAP4K3, SERPINB9, ATP6V0B, EIF5, ERCC5, RPL6, KMT2A, TES, ASXL2, BDP1, EPC1, RCOR1, DOCK11, PSMA1, RPS3, ANKRD11, SEMA4D, ERGIC3, LRPPRC, ATXN2, PFN1, SCLT1, CAMK4, TBC1D5, CHD3, CCNT2, RNGTT, PDS5A, PLSCR1, FCMR, CCND3, HSP90B1, EIF3A, UBL5, HLA-DRB5, SSH2, ZEB2, PLCL1, ARPP19, CELF2, RPLP1, FAU, ZNF407, DOP1A, MKLN1, GLG1, SREBF2, RUNX1, RPL7, MACF1, NR4A1, ARGLU1, FBXO32, DENND1B, ZYX, ADD1, HSPD1, TMEM50A, HSP90AB1, FOSB, ANKRD36, RASA3, HIPK1, CYTH1, ATOSA, PIK3AP1, CCDC93, GUK1, IGF2R, PSMB10, KPNA4, AIP, STT3B, PLAAT4, RC3H2, RBL2, NDUFA2, CORO1A, CD53, EPHA4, CLEC2D, NEK7, ANAPC11, SMCO4, RPS6KA3, PNRC1, CHD6, PDE4D, GSK3B, SFMBT1, NME3, ZFP36L2, CEP85L, MFSD6, PLEK, NDUFA6, CACYBP, FXYD5, RPL35, SKAP1, RPL12, ABLIM1, RBM8A, JMJD1C, SPG7, ST8SIA4, CAMK1D, MARK3, OOEP, BTBD1, EIF5B, EIF1B, ZSWIM6, CHD1, CNTRL, CD48, AHI1, SLC25A6, STK38, CANX, BRD9, TLN1, TCAF2, FAS, BST2, PDCD4, FBXL17, ZMYM2, STAG1, ANKRD12, IL2RG, MORC3, HECTD1, MAGEH1, HLA-E, PIK3R1, UBE3C, CCDC91, HBP1, BICDL1, DYM, EIF4G1, RSRP1, ZNF207, RELB, SMYD3, TUBB, ARL5A, WDR70, PPP1R15A, ANXA1, JAK1, APRT, PDXDC1, RNMT, RPL36A, RASGRP1, AGTPBP1, UQCRFS1, DPYD, MED13, TNRC6A, ZBTB21, MIS18BP1, EPC2, JPT1, DHX36, PRDX1, GPR171, ITGA4, P2RY10, PPP2R2B, CD6, NDUFV2, GPATCH2, ACTR2, COMMD6, SNRK, CST7, CAPRIN1, CDR2, JUN, ZC3H7A, FOXO1, CHD4, COX7C, PCGF5, RNF213, PRKCH, CDKAL1, HERC4, FIS1, SPTY2D1, NR4A3, ISG20, PRKAR2A, PHF14, HNRNPM, BLTP1, RPL22L1, USP8, TTN, LAT, TECR, SMAD4, HLA-DMA, RESF1, TRAF5, TNFRSF25, RALGAPA1, RAB8B, SMARCA2, YLPM1, RPS29, VAMP2, DGKZ, TRAT1, SLFN12L, NBAS, NDUFB2, TRMT112, UBE2K, NDUFB9, PTMA, SELENOH, BRD10, CHI3L2, TUT4, ODF2L, RPL17, RPL26, GLIPR1, RAP1GDS1, CMPK1, DOCK8, AFF3, CTR9, KRT10, PPP1R18, PSME2, CASK, RBM26, SYAP1, COPB1, ATRX, NDUFB11, PSMD8, RPS12, CEP57, RPS20, DUSP16, SAFB, IFITM2, ICOS, PDE4DIP, NDUFAF3, FYB1, IDS, ARID1B, APPBP2, PTPN14, RGCC, SOD1, EID1, MYADM, EIF4H, IRAG2, ADNP, PITPNC1, GPCPD1, BCL11B, CNN2, NUCB2, TPST2, AURKAIP1, PRKACB, DDX24, ARIH1, FRYL, RAN, IFNGR1, BACH2, PRRC2C, GFPT1, HNRNPH1, ROMO1, APBB1IP, BABAM2, AKNA, PFKFB3, RPL14, PTGER4, ANKRD17, CFAP36, MDM4, RBFOX2, LEPROTL1, ARPC5L, COX5A, CAST, GNA13, CXCR5, YWHAZ, MAPK1, CD28, UBQLN1, ARHGEF7, MTMR6, ATP6V0C, CPM, RAPGEF2, BCAS2, LMBR1, HNRNPA0, ENO1, ETV6, B4GALT1, ZFP36, LDHA, CLIC1, HS2ST1, C19orf53, RHOA, FOXP1, COX6A1, SF1, TSPYL2, ENOSF1, CCL4, OAZ1, COP1, COPE, ADSS2, H2AZ1, SOS2, MTREX, SERF2, PPP6R2, MAF, BAG3, TSTD1, DAZAP2, RAPGEF6, RASA2, CCAR1, GTF2I, FAR1, NPEPPS, DEAF1, NR3C1, NKG7, PIP4K2A, PDE4B, XPO6, NCOA1, CAMK2D, H3-3B, MSH3, PCBP1, RPS23, ID2, ECH1, SELL, SRP14, PARK7, CIB1, HSPA5, ATP5PF, HINT1, IL21R, AFF1, EYA3, RAB11B, KDM6A, ATP5PO, DOCK9, PPIL4, PPDPF, PPP4C, USP34, ZNF831, CMSS1, MAP2K4, FAM177A1, SAR1A, RPL11, RNASEK, UBB, MT-ND6, CUTA, SNX3, PPIA, TMF1, SIRAL2, TANK, SCAMP2, CYTIP, EPS15, GIMAP4, PCNX2, NOSIP, ZDHHC21, GZMM, RPS8, TXNRD1, SAP18, ZNF644, PDCD1, CHORDC1, H1-3, TRAF1, PTPN6, PARP8, MIF, RPL27A, PPP1CA, TBL1XR1, CRIP1, EP300, HMGB1, USP24, TIFA, MAP1LC3B, CCND2, RAD23B, WAC, BOD1L1, DDOST, TNIK, SP110, KCTD20, GCNT4, SMCHD1, RPL10, KAT6B, NUP153, CCT4, UQCRB, CIRBP, NME2, PTBP3, CTSB, GPHN, PHACTR4, GNG2, LY75, SPOCK2, NLK, ANKRD13C, UQCR11, AKAP13, SDHD, VPS37B, PLCG2, MYCBP2, TSHZ2, OCIAD2, FAM13B, BRD7, FTL, ARL6IP1, ARHGDIB, ANKHD1, SOD2, TNFRSF4, VPS28, ARHGAP10, PAN3, TASOR2, NDFIP1, VOPP1, MRPS21, ASCC3, ANKH, VWA8, TAGLN2, BPTF, IDH2, CFL1, WIPF1, CYCS, DDX3X, CDV3, ITPKB, RERE, PIBF1, KAT6A, SMDT1, SUPT6H, SDK1, SUB1, RPL23, UXT, CDC42, ANK3, CD3E, TBL1X, RNF130, ATP1B3, AUTS2, NELL2, RPL23A, CNOT1, PLEKHA7, PRMT9, ATP5MG, ETFB, FKBP5, GABARAPL1, PCBP2, MT-CYB, KPNA1, UBE2B, GSTK1, RPL32, S100A11, SIK3, LRRFIP1, FOXN3, TMEM181, LAPTM5, RPL19, SRSF5, CCSER2, C1orf21, TMED5, CCNI, BACC1, MCTP1, FAM120B, UQCR10, HIVEP1, CTLA4, TSC22D1, SYTL3, UBE2H, UCP2, PPP2R5C, HIF1A, PDCD6IP, PRRC2B, STMN1, CD37, PICALM, DHX30, H2AC20, DAB1, BCL6, REV3L, BRAF, RPL35A, CLDND1, NIPBL, AP3M2, SNX2, RFX3, ARLN, MYH9, FYTTD1, COX7A2, DAD1, ITGB2, ZAP70, CREBBP, ABCC1, TXNL1, TGFBR2, ALKBH7, ERLIN1, CSGALNACT1, TARDBP, CTCF, RASA1, IGFLR1, CYBA, RAB21, OGDH, SGK1, ATP2B1, SPCS2, TMEM65, AAK1, MAN2A1, INPP4A, ZHX2, NEK1, UBE2I, CLEC2B, OST4, ATP1A1, RPS25, STK39, HSPA8, SEPTIN1, RABL6, INPP5F, HNRNPA2B1, GNG5, PEBP1, H1-2, GNB2, AGPAT5, STX11, NAMPT, S100A10, AP2A2, STAT5B, LAMTOR1, DPP7, KHDRBS1, SELENOF, DDIT4, FCRL3, SRGN, KMT2C, ATXN7, IQGAP2, CAPN7, GDI2, RLF, LPP, TIPARP, FNDC3A, RRAS2, DYNLT1, TCF12, RCSD1, ST8SIA1, RPL30, GPR65, TRPS1, SAMD3, SERPINB1, CALM3, CXCR3, IFT57, RPL27, STK17A, PIAS1, NUDC, MPP7, EIF3E, CCDC6, ACAP2, NDUFA11, USP37, NCOA7, ALOX5AP, BBLN, MT-ATP6, NSD3, GK, POR, ARPC4, DUSP1, TM9SF3, AOAH, SNX25, WAPL, TMEM59, HERPUD1, TCEA1, STAU1, GLCCI1, IVNS1ABP, TGFB1, PRPF40A, CD7, COMMD10, KDM2A, RBMS1, CUL3, CCNH, DHRS7, CFLAR, ARFGEF1, FAM13A, ARPC2, UBR1, STX16, HNRNPK, DLG1, IRF4, LRRC8C, ATM, PPP2CA, PHC3, KLRC2, RASGEF1B, SOCS1, FBXW7, HLA-DPB1, RPS6, VAV3, EDF1, LITAF, RPL31, AGO2, SYNE1, SMARCA5, AMBRA1, CIAO2B, CLIP4, GBP5, OSBPL8, KIAA0232, DNAJB6, SKIC3, DNAJB1, TFCP2, PHACTR2, MT-CO3, COX8A, ZBTB20, TOB1, ACAP1, ARHGAP26, ACTG1, BTBD9, STK17B, HLA-B, FOXN2, TBC1D22A, EMB, PNRC2, HDIP1, PDZD8, TNIP3, HECA, COX6C, MAML2, TMEM179B, SOS1, NKTR, MTHFD2, MAP3K1, SMC1A, ADRM1, ATR, SCFD1, ZFAND2A, WBP11, ELMO1, H3-3A, PJA2, ALG13, ITGAV, CEP43, ITFG1, CHCHD2, DUSP4, RBIS, SEC61G, MRPL57, REX1BD, PPP1CB, KLRB1, PBXIP1, HGSNAT, LSM2, BCL2, ARB2A, PKM, SLA, TMEM123, FSD1L, FDFT1, MAP3K2, HECTD4, MAP4K4, PTGES3, RPL34, EIF2S2, PRKCA, MAPKAP1, ZBTB1, PTPN11, CD74, EIF1AX, SNRNP200, GIMAP5, ARPC3, PTPRC, RALGAPB, BIRC3, NPIPB4, STAG2, EIF4E2, MYL12A, STK10, IRF1, EEF1B2, TIGIT, BATF, RELCH, KLF2, GABARAP, RNF168, USP48, PBX4, FAF1, JAK3, CDC14A, LYST, YES1, TRIM8, ZNF33A, ERBIN, COX6B1, SCML1, RNF125, TPT1, ABHD3, RPL29, MORF4L1, XKR6, NCOA4, SLC25A46, SEM1, EPSTI1, LCP2, DARS1, SENP5, MED4, ZBTB35, NUMA1, ARHGAP5, TLK1, CALM2, ZNF638, HNRNPDL, DDX39B, PTPN22, MBD5, CAB39, WDR7, FAM107B, ATP5IF1, LPIN1, POU2AF1, KMT2E, USP9Y, ST13, MFHAS1, NRDC, CD3G, CDKN1B, SNED1, ERP29, CD27, DOCK2, PUM2, GPBP1L1, VPS13B, SRSF2, RHBDD2, TMEM131L, CDC42EP3, PRKCB, SNRPG, ARF1, SCAND1, NCALD, AKAP9, BIRC6, SIK2, DNAJA1, SERBP1, RPS19, PELI1, RPL21, COG5, RBM6, ARID4B, NOP53, MORF4L2, CEP350, CCL5, SP100, PSENEN, DRAP1, STAT4, HIPK2, LCP1, SPIDR, THADA, GSPT1, FGD3, HOOK3, ZNF148, GZMK, SLC9A9, CENPK, JUND, MCTP2, L3MBTL3, CXCR6, SCML4, TMEM258, RALGAPA2, MBD2, RPL13, PBRM1, PASK, H1-10, CBLB, IL6ST, AKT3, MED14, HSPA1A, KDM7A, PAG1, PAXX, TPI1, MEF2A, EEIG1, CDC42SE1, CRTC3, F2R, MT-ND1, GPR18, FBXL3, SLF1, HELB, CCDC88C, IRF9, MT-ND4L, LDLRAD4, NFIA, RABGAP1L, PSMB4, CEP128, HLA-DRB1, TMEM71, CTSW, RPL5, PYCARD, BZW1, SETX, NBEAL1, SUMO2, PSMB9, C12orf57, CD2, CCDC85B, ATP8A1, BSG, TERF2IP, BCL2L11, PGLS, PDE3B, CLASP2, MT-ND5, MALT1, PACS1, ACTB, TRIM33, SMARCAD1, ZEB1, ARL6IP5, CUL4A, SELENOW, IL7R, AQR, EPB41, UTRN, RPL8, RNF144A, RPS26, TET2, UQCRH, TMEM134, TUBA1A, TMSB10, SERINC3, ENC1, SECISBP2L, JMY, BTAF1, RPL41, RNASET2, RPL38, RPL18, CXCR4, P2RY8, EIF1, TC2N, JUNB, TBCK, HSPA6, C6orf62, ARID5B, ARHGEF3, GGA2, KLF6, LGMN, YTHDF3, LTB, MT-ND4, NFKBIZ, DGKA, NDUFS7, UHMK1, PDE7A, TOP2B, DHX15, EIF3K, ADAR, TNFAIP3, MT2A, JAZF1, RIC1, C11orf58, CD63, GTF2B, AHNAK, TOMM6, PNPLA8, STK4, RHOH, SHOC2, HPGD, OGT, VIM, BORCS5, MRFAP1, RPL28, PTEN, HSPA4, SNRPB, SETD2, ERH, RANBP2, PTPN7, GNG4, JOSD1, GPRIN3, RPL13A, SMAP2, TNFSF9, ST6GAL1, CALM1, SLC3A2, SLC16A10, PLCL2, PPP3CB, CLNS1A, SPCS1, IMMP2L, RAB3GAP1, TRIM44, ZNF91, RUNX3, LCK, SLTM, CKLF, DNTTIP2, STAT3, CD247, SSR2, DOK2, SPTAN1, ATP5F1D, RABAC1, SET, DENND2D, URI1, LY6E, CYRIB, SESN3, PPP4R3B, MECP2, RAB27A, CSTB, ATP5F1B, DDX17, PAXBP1, HERC1, ARHGAP25, TRIR, NCK2, NFKB1, GPR132, BIN2, CNBP, MSI2, UBR3, RAC2, ARCN1, TRIP12, AP2S1, SELENOK, ASAP1, DHX9, USP36, PSMB8, HNRNPU, CD3D, BAZ2B, H4C3, USP47, ZFAND5, NCOA2, RPL22, MRPS24, EIF4B, ERAP2, GPR174, RPS4X, RPS9, VPS13C, TBC1D10C, HEATR1, ZFP36L1, BANF1, AKIRIN1, CEACAM21, TNRC6B, DDX3Y, DIP2A, ADK, RPS27, CD83, EML4, ITGB1, PGAP1, EVI2A, MON2, GOLGB1, WDFY2, CTNNB1, RPS3A, CD59, ARPC1B, ANKRD44, PRMT2, KCNQ5, MED13L, SNU13, TLE5, THEMIS, DIAPH1, RPS18, AHCTF1, RPS14, STIM1, PSMB6, UBA52, INTS6, SESN1, LAMTOR4, PCM1, RPL9, CHD7, TMSB4X, NDUFB4, LSM7, FOSL2, CLTC, DYNC1H1, KLF3, CTSC, B3GNT2, SPAG9, TTC17, CD44, RPS27A, HBS1L, TTC39C, RHOG, ADSL, ATP6V0E1, MDH2, USP9X, CYLD, VTI1A, GZMH, PCED1B, LPCAT1, ZDBF2, PRELID1, MT-ATP8, GIMAP7, RPL39, GABPB1, SLC25A5, PARP4, R3HDM1, SEC14L1, DUSP2, EEF1A1, ATXN1, PCNX1, PCBP3, UBC, NFKBIA, IKZF2, S100A4, TNKS2, TNFAIP8, SAMHD1, C21orf91, ITCH, ZC3HAV1, UBTF, PLAC8, UBE2D3, HELZ, NEDD8, NFE2L2, TCP1, TOX, STIM2, CHST11, USP25, IFI16, CXCL13, MT-ND3, IL21, NDUFB8, POMP, TOMM7, ARL4C, HIBCH, IL10RA, R3HDM2, TENT5C, LRRC8D, FER, LIMS1, AP3B1, OGA, UST, ZNRF2, TP53BP2, ATP6V1G1, ELF1, CCNT1, SFMBT2, UGCG, ZBTB10, CCR7, CYFIP2, CAPZB, RPRD2, NACA, RPL37, RPS15A, RICTOR, ADAM10, ARL15, ATP11B, STAT1, EIF2A, ATP5F1C, ZDHHC5, RCAN3, SEPTIN7, FABP5, ADD3, MXI1, EIF4G2, HNRNPUL1, GPR183, RAB11FIP1, COPS2, ASH1L, RPS15, NAB1, RBX1, INPP5D, HLA-F, RETREG1, NPIPB5, CERT1, LBR, RABEP1, LRCH1, RAB1B, CDK2AP2, KIAA0319L, NIN, BRK1, LRIF1, ACTR3, DCP2, IL4R, ARHGAP15, FOS, GBP1, VPS13A, ZNF75D, CD38, PTPRJ, CLPP, WWP1, CD200, AGO3, SUMO1, FUT8, SKIL, MBP, MBNL1, RPLP0, GYPC, RASGRF2, TBC1D15, COXFA4, PTPRA, PAIP2, RGS1, RPS17, EEF1G, CWF19L2, NAP1L4, ERAP1, TAOK3, CD69, CBL, RGS2, VPS13D, TPM4, TRRAP, EIF4A1, BIN1, EMD, SBNO1, BTG3, IKZF1, ELAPOR2, SUCLG2, HSPE1, LIME1, CLIP1, MT-CO1, LDHB, FBXO34, IFNAR2, SCAF11, MIA3, HERC2, CEMIP2, GPX4, BCAP31, AHR, CD96, LRRC8B, NDUFA1, STK24, ATP5MC3, OSBPL3, SNX6, SLC71A1, SLC2A3, FHIT, NOP10, HES4, DOCK10, LBH, IPCEF1, AZIN1, CD84, RNF38, RPL18A, AP1G1, ZNF428, APOO, ZNF410, CNOT6L, DDX5, CASD1, CSNK2B, CHMP4A, TRAPPC1, RPL15, SHISA5, PLIN2, LMO7, MYL6, SYNGR2, CDK13, ANO6, SNRPC, ICAM2, PRKCQ, GOLGA8A, ARAP2, HCST, DENND4A, EXOC4, GBP2, XRN1, SNX9, HPCAL1, RNF19A, PBX3, TMBIM6, PRF1, ARRDC3, ITM2A, MYL12B, SH3BGRL3, EEF1D, SFPQ, EZR, HLA-DQA1, LAG3, ELOB, KDELR1, SARAF, MT-ND2, ITPR2, RUNX2, PPP3R1, CD82, S100A6, CDK17, CAMKMT, NSD1, RNF138, XXYLT1, HLA-DPA1, BRD2, DNPH1, PER1, AGPAT4, NDUFA13, VAMP5, SC5D, BTG2, NHERF1, EIF5A, PECAM1, DDHD1, TTC19, RPS13, DMTF1, STRN, COX4I1, RASSF3, SLC38A1, B2M, BMP2K, PRKDC, ENOX2, YPEL5, OSTF1, CTSA, HTT, COTL1, TAOK1, PRDX5, RPS2, ABTB3, ERO1A, HLA-DQB1, MTR, INPP4B, TAPBP, RAB9A, DTHD1, KANSL1, MGAT4A, ZNF506, PNPLA2, STEAP1B, HSPA1B, GADD45B, SLC4A7, MT-CO2, ADGRE5, UBASH3B, TM9SF2, MRPL18, KLRC3, DHFR, RPLP2, BIRC2, CRYBG1, HSPH1, ZCCHC7, GOLGA4, FTH1, SNRPD2, GPSM3, PTPN13, ATP5F1E, VMP1, RPS27L, ROCK1, TAF15, CBX3, MAN1A1, ID3, CD99, FAM117B, PRDM1, LRBA, ITGAL, FKBP1A, OXNAD1, SSR4, SBDS, LARP1, TTC3, LRCH3, NDUFS8, TRANK1, USP3, CD55, DCXR, PUM1, TXNIP, RPS11, NDUFA12, CAPZA1, IL16, CNIH1, CDC50A, FBLN7, GZMA, ARHGDIA, CHUK, N4BP2L2, RACK1, GALNT11, CARD16, ELOVL5, KRTCAP2, KLF12, COX5B, MSN, TRAPPC10, IQGAP1, SMG1, PPP1R2
